Gene lists read by software from the paper's tables and supplementary files (Rummagene). Names were converted to human gene symbols, whatever the organism studied; row order is not kept.

Genes (673): PCBP3 RBBP8 PUSL1 SDC4 RHOH PZP PRDX4 SAFB2 TRAF4 RFLNB PDCD1LG2 SLC14A1 USP5 RDH11 SENP7 SPPL2B RORA RPL36 SKP1 PGRMC2 SYT5 TIGD2 PPP6R2 NUDT1 NUP85 TNFRSF1A PLAC8 PHTF2 RRP1B SLC5A10 SDK2 RAC2 PPIL1 PLSCR1 PHC3 RBM7 S100A13 RTL5 RCAN3 RBL2 SLFN12 PHF11 RGS3 SLC11A2 VRK3 PLEC TIMM10B ZNF813 PFN2 SMARCD1 SLTM RALGAPB TYROBP SEL1L3 RAB11FIP2 PNO1 RALGDS SLC25A24 SMARCB1 PPP1R7 PIPOX PDPK1 RHBDD3 SPI1 PSMD12 PDE1B RABGAP1 STARD3 POGLUT1 PLBD1 REXO1 PPP2R3C PIK3C2B TCF7 SEC61B SERPINE1 RGS5 PSMG4 SELENOT SRPK2 RASGRP1 MYOF SEC31B PUM3 TRIM8 SNX8 SNX10 ZNF268 SIAH1 POLR2D PEX13 RBM4 SIT1 S100A10 SLC2A8 RNF144B POU2AF1 PRKAB1 NDUFV1 PTPN18 RANBP10 PRKCH PHGDH RASD1 SLC35B1 PES1 NOP2 PEBP1 SNRNP70 RFC5 PSMC2 PPP2R1B PSMD6 PLA2G15 PSMB8 RAB3GAP1 PIGX PNP OSBPL3 PA2G4 RABAC1 PSMB9 PIP4K2A TAGLN RBM8A RASSF2 SORT1 PATJ NPM1 TMEM150A PNISR MAD2L1 ZNF385A PDCL3 SOCS3 PTPN13 UBXN11 TRAF6 RAB43 NOCT RELB SLC30A1 NSMAF TFPT RNF146 SAYSD1 ZNF324B MTMR4 RCAN1 RAB24 SDK1 PCCB RALGAPA2 PARD6A PNMA1 TERF1 SLC1A2 PTK2B SYAP1 RNF103 SLC2A3 RAB11FIP4 SLC6A8 PPM1G MGST3 SH3GL1 SNAPC5 OTUD6B UBE2C RBMS1 PCM1 PRDM1 PDIA6 PPP1R15A SPICE1 PEX3 SLC35E1 RWDD2A OGFOD3 RTN4 RHOG PSMD10 PRKCZ PNPLA7 PTGER4 SGO2 SDF4 SLC67A1 SEMA4D RAB32 SPIRE1 PFKP RBM14 TCTA SLA NUCB1 REL S100A9 TIPARP PTPN11 PCSK5 RRM2B RPS14 PTPA PTEN PITPNM1 TOMM40L SLC35F6 RNF145 RETREG2 TNFAIP1 NMRAL1 STX16 SGK1 RSAD2 TCF20 POLD2 STARD7 PTCH1 WASL SPATA7 PTDSS2 RPL21 PEMT SAMD4B OLR1 PPTC7 MINDY1 POGK PRF1 SCML4 ZBED4 SUGCT PLEKHA1 SLC22A5 PMS2 RGS12 RAB29 NDUFA7 RAB37 ORC6 PCBD2 UXS1 RBM18 RPL5 PTER SARS2 SAG PLA2G7 PAAF1 VSTM1 PRCP UMPS PLEK PTPRM PHLPP1 NAPG PARP2 SUMO2 RPL22 STRN4 RIMKLB TOGARAM1 SLC12A4 ROM1 QSOX1 RHOT2 STK11 PERP RTP4 PLXNA4 SLC2A11 POU2F2 PTP4A3 RAB11FIP5 PDSS1 PRICKLE3 PTPN6 TM7SF3 PRR5 SCG5 RCBTB2 PHLDA1 RAD17 RAP2A MYB PYGM RALGPS2 TMEM25 SLC7A6OS PRRC1 RWDD3 SLC39A7 RIOX1 SCARB1 SLC39A1 REXO2 NUP153 PIEZO1 PLPP1 ZBTB34 PASK RRP1 SLC35E4 RALBP1 RHEBL1 UBC SERPINE2 STMN3 TK1 PTCD3 MDFIC RHBDD2 RWDD2B RPS9 TRIP12 TMEM116 SLC30A6 RPA3 SIN3A RPL32 PEX2 SORD PKNOX1 TSR2 ZNF740 RNPEP RAB5C SORBS1 PTPRE NUP133 TAF2 POLR1C PYGL RPL17 POLR3D TIGD7 PPM1F PKIB PFDN4 RLF PITPNM2 SLC25A13 SWAP70 RGS1 RIC8B PAPSS1 PPOX PSMD8 RAB1A SNRNP27 RENBP REEP5 TNFRSF10B RUNX2 TTN SAT1 RSPRY1 TUFT1 RCN1 RELL1 PSMB2 OXSR1 PSMD3 PTPN7 S100A11 SLC35B2 PARG REC8 RAB27B PARPBP UBE2D1 RBM38 TARS2 RER1 TSPAN10 NEMP1 PLXND1 SH3BP1 PPCDC OSMR TWSG1 PSMB4 SLX4 SAP30L PLK2 SORL1 RNF166 PHF23 NDRG1 PCGF5 TNRC6B UBR3 STXBP4 VILL PDAP1 PREX1 RPL11 SMARCC1 PSENEN POLI PUS3 QSER1 SLC40A1 PKIA PRCC NONO SESN3 PSAT1 PHF19 NDUFB8 SIPA1L1 RUFY3 TLE2 PGRMC1 OASL NCBP2 RPL7L1 PRPF6 POLD1 RNF123 UTP14A PRPS2 PHLDA3 PUS7 RTN1 PTPMT1 POU5F2 PIGF TMX3 PXYLP1 PPAN PPP2R5E RAB33B RANBP6 MIS18BP1 PECAM1 PLGRKT RPS25 RPLP1 PITPNC1 RNF157 SLC38A9 NSD1 RAD51 PHF21A SCML1 TMEM119 PSMB10 SH2D3C RNF122 PLAA PCNX4 PROCR SAMHD1 RPLP2 TFAM PTTG1 PRKCD OSTF1 POLA2 PHYHD1 PHRF1 SACM1L SLC12A6 PSMF1 PAK1 PPP2R5B REX1BD PREPL RBPJ ZNF665 PTGDS PPFIBP1 R3HDM2 SLC20A1 PARVG PYCARD PACS1 PRPF31 RINL PAICS RAB39B SASH1 PURA PHYH FOXRED2 PTPN22 RHD P2RY10 RAB31 PRKCB RTL8C TMEM234 SCAF4 PPP4R2 PRX PSMA7 SLC8B1 RGS14 PDIA4 SLC29A3 RAP2B RABGGTB NRIP1 SCAF8 SLC2A9 RASGRF2 SLC46A3 PPP4R1 PIM2 RDH10 SKIL RPIA PTBP3 SGSM3 RRM2 TSC22D3 POLE4 PARP11 PPM1K SELENOP ORC1 PBK PDCD4 RPL19 PDLIM1 SP110 MEMO1 NDUFB6 PDHA1 MYO1F SRP19 TMEM222 PIN4 NDUFS5 RPRD1A RNF207 PCNT RAP1GAP2 USP2 SNRPA NCF4 SMYD3 RAD18 NCR3 POLB PFKM SLC16A7 PTPN4 PCBD1 PF4 SASS6 PPP3CA RAD51AP1 RTCB SMARCE1 PRPF3 PLK4 SNX27 STAT2 ORC3 RGS9 RMND1 TMPRSS6 RETREG1 SPEG RUFY1 RPAP2 NUDT2 OSTM1 REXO4 PGM3 PPP1R16B SOCS1 PELI2 POP4 PIK3AP1 PUM2 PSMB5 SASH3 SEMA4F NEK2 NFYC RNF4 POLR2H TFCP2L1 RAB22A TNFAIP6 TP53BP2 PTS RARA SGPP2 PPP1R12A SMPD3 RASA4 RNF19B PHAX POP1 TIMM50 PLXNC1 PTGS2 RGL2 RGS2 STX3 TBC1D22A PPDPF SYCE2 PGPEP1 POLR1D RANBP2 RASSF7 RPS11 TC2N SMPDL3A RIN3 SERP1 PDE7B PIGL OAS3 SEC11C RIPK1 PLK1 SEMA4C PRELID1 RAB23 UVRAG SSTR3 PLEKHG3 NBEAL2 PSMC1 RRAD PTPN1 RPL18A RHOU RNGTT RASGRP3 RECK PPP1R21 PCYT2 TEDC1 PSMB7 PSMA4 PFDN2 POLG2 PHF2 RAB20 RAP1B UTP11 TRIM26 RCE1 SH2D2A PLK3 PRC1 RASA3 PSMA5 PLEKHF1 PLAUR PPP2R5C RPS12 RPL26 POLR3C VAC14 P4HTM PPM1A RCSD1 UBE4A RASD2 PPP3CC PDCD6 PIK3R3 PLD3 RPS6KA5
Column: BLOODA_ADV-2025-015894-mmc3.xlsx-Gene_Sets-Unnamed_117

Genes (675): SMAP2 PSTPIP1 TMEM63A RASGRP3 OTUD5 VNN1 TAT PTRH2 SCML4 PSENEN RANBP1 TMEM42 QSOX2 SLC1A2 PARP4 PKNOX1 UTP23 PIK3AP1 SCYL3 RASAL3 NBEAL2 PEF1 RPS6KC1 PUM2 TAF5L POP5 STAP1 PARD6G RNF139 SLTM TNFAIP3 TBXAS1 POLE3 SNX4 OXSR1 RPL36 RBM19 RETSAT NDFIP2 PPP5C PHF1 PSMC3 NUDT1 PWWP2A POLD2 SCARB1 PTPN22 RASGRF2 SUN2 SLC35A4 RPL19 SC5D TPD52 NR2F6 PPIA PSMD3 PAQR3 SLC35F3 PTPN9 PNRC1 THAP4 PIEZO1 S100A6 TMEM8B PTTG1IP SDHAF1 TSTD2 RACK1 PIGS PARK7 TRIP6 RAP1GAP2 POGLUT1 RPS26 RASSF7 RFC1 SLC12A9 RP2 ZC3H14 PNP SNAI1 SULT2B1 RIPK3 SLC38A10 PSMB9 TDRD3 PDIA3 PGBD2 RRP15 SIAH1 SPON2 RAB32 SLC39A8 PDCD1LG2 TACC3 RFX5 RHOT2 PPM1B RNF175 SPATS2 POLR1E SIRPA PAM TNFRSF11A SKIL POC5 PIKFYVE PTTG1 PRKCD PSMG1 SCML1 SLC11A2 PMF1 PHF10 OGFOD1 PDIA6 SLC35F2 PPP1CB SLFN5 RAP1A PHLDA1 RNASEH2C PSMD1 S100A13 RASD1 PDIA4 SORL1 SEC24A SDHD RING1 SLC7A5 RFLNB PAGR1 PIP4P2 PTPRM PPP1R8 RXRA RBM41 RPP25L SRP72 PPM1F PHF6 SDF4 NDUFS5 RBM8A ZNF799 SNTA1 TGDS PDCD4 WDHD1 VAV2 TMEM268 PRKAG2 PXN PUS3 RNASEK SWAP70 NUDT3 PDCD2 RGL2 NUSAP1 UBE2S RPP40 ORC4 QPRT POMZP3 PMPCA TCEA2 SH3KBP1 SCAMP1 SERINC1 RPF2 PTPN4 PLEKHA2 SERPINB2 PTPRK PLEKHM3 PLK4 TRIM69 TNFRSF18 PEX11G ZNF678 POU6F1 PLA2G6 PIF1 PPAN TRMT10C PRKCB POLR1B SCNN1A PPIB RPP30 SLAIN2 NQO1 MIOS PLAC8 PSME1 UBL3 PHF19 PSAP PTPN11 PBK TP53BP2 TCF7 RB1 SCLY SBDS TRO PGAM1 RBSN NEK2 POLK NRP2 PTMS PDS5A SMAD3 NPC1 UIMC1 PTK2B UBALD1 UPP1 RFX2 PSMB2 SGPL1 UBE2G2 PPM1L PHC1 PSMB8 RAPGEF6 SCN1B RHEBL1 N4BP1 SLC18B1 QTRT2 PPID SLAMF1 RPL37A NUP50 RNF19A PTGDR2 ZNF667 RALY NMT1 SNAPC4 RAN PTPA PVRIG SLC24A4 SLC2A9 NAPSA PTP4A1 R3HDM1 RBL1 RUNDC1 RPH3AL RBM47 TIMM8B SLAMF7 TMEM258 SLC10A3 PSIP1 PON2 SLC25A25 PFDN1 PKP4 SLC2A3 SF3A2 PER3 TIPARP RAB3IP MRPL27 PWP1 UBXN8 TDRKH RPS28 R3HCC1L RINT1 XIAP STAT5B TOMM5 RFC5 PRDM5 PHF21A RGCC RNF145 PREX1 PAPOLG SERPINE2 POLD3 SNX15 RIC8B SPTLC3 PCSK7 SUPT6H RPS20 RBM48 RBM17 PELI1 TFDP1 PSMB3 PDS5B PRKCA PHTF1 RDH11 RIPOR1 SMARCC1 SELENOP PHLDA2 PLCL2 ROGDI POLR2D SEC13 NDUFA13 SLC16A7 WDR18 RBM34 SELL RPL23A RAB6B RASA4 SPAG5 MKI67 RIOK2 TLE4 PTPN6 PTGER4 SLC9A9 RPAP1 PLEKHO2 RBM38 SMURF1 VMA21 SNX17 TAGLN ZNF34 SLCO3A1 PEMT SPATA6L PRKCH PPFIA1 OTUD6B PKM SERTAD1 RPS27 SOCS1 WDR77 SLFN13 PFDN2 RALGPS2 PPP2R5A PSMD4 RGS12 OASL RSPH9 PPIH SLC35E3 NUP37 POLR3D PKIG RBM10 NCAPG RIPOR2 SLAMF6 SLC39A4 RHOQ SERINC5 PLXNC1 PHYHD1 TBC1D24 SENP6 PPRC1 PSD3 RNASEL SNX8 SFT2D2 POLA2 PDE7A SOCS3 PPP1R21 RBM33 RMDN1 RPP14 SCML2 PLEKHO1 QTRT1 PTPRO RIPK2 RAB3D RMC1 RAPGEFL1 RORC RAB8A PRKAR2A POLE PPP2CB TNFRSF4 SIK1 PRPS2 SLC16A10 PRPF18 TGFA PSMD13 RNF125 SFXN3 SEMA4C RETREG1 PLP2 RBM42 PAIP2 SENP5 TNS2 TCEA3 RIC3 RBMS2 SCCPDH RAPGEF2 PHYKPL PLEKHA3 PRF1 TTC3 RASGEF1B TLN1 RANBP2 SWI5 NIPSNAP1 PTPN12 STAT1 RALB PLAGL2 PIAS3 S1PR1 REXO2 PRDX4 SOAT2 POLR2G RNF138 SAMD3 PML PECR SOX4 PIM3 NUP107 RAB38 RPL17 NSMAF PDK1 SSH2 SCFD2 PDSS2 SMS PPP4R3B PRKD2 SAXO2 ROBO3 MEMO1 SIAH2 RAPGEF1 PI4KA RASGRP1 SCMH1 RABAC1 SDF2 PPA2 RECK RRM1 SLC35H1 SLC36A1 RABGAP1L PPP1CA PPIL1 PUM1 SESN1 S100A10 RETREG3 PIAS2 PFKP QRICH1 PKD1 UFD1 RPL21 ZNF83 PPP1R7 PIP4K2A NAP1L4 PLCG2 RFX3 NDUFS6 PKD2 MS4A1 SPATS2L PLEKHH1 P2RY10 PTK7 RPL39 PUS10 RASA2 PHKB NFE2L3 PDCL3 NUF2 SMG1 RPLP2 PARVB POU5F1B PSMA1 R3HDM4 SRGN PGF USP11 RAB7A ST3GAL6 SLC37A4 SULT1B1 POP1 PAICS RANBP6 RRP9 REL TCF12 MTM1 SLC39A14 PYGL TNFRSF14 SLC23A2 PEX16 PPP3CA RAD54L SOCS6 RASGRP2 SP140 VRK1 PDLIM5 POFUT2 PTP4A3 SLC27A3 TAGAP RHOT1 NEMP1 PTGES3 PLXND1 RFNG PGRMC1 PAQR4 RCN2 PEX2 RBM4B RHEB SERF2 PLA2G12A PFN2 SLC67A1 RASSF4 RPL12 PRDX5 RIPK1 PRKAR2B PRDX2 RAB25 TYROBP RIC1 RWDD1 PSMD8 RUBCNL SDK1 RFTN1 RACGAP1 RPL18 PGAP1 RSAD1 PSEN1 RCAN1 RAB34 PPP1R15A TNRC6C RABEPK TMED1 SF3B5 PCMT1 ZNF277 SDCBP2 RIDA RNPS1 RIN3 PWP2 RASGRP4 PRKD3 XKR8 NDUFB9 TBC1D1 SDR39U1 RAC1 RBPJ POMP SELENOW RAB1A SNRPB2 RFC3 WDR33 RPL24 SLC46A3 PFKL PRKAB2 ODC1 SLIRP SH2D3C NARS2 RGS16 OGFRL1 PFAS PLEKHB1 WHR1 RPS14 SMCO4 RBM28 OSBPL3 TRIB2 PLEKHA1 SLC16A6 PARD6B PYCARD PRELID3B RNF123 PARPBP TNFAIP6 PFDN5 FUNDC1 SNRPN PHIP PLCB3 RDH5 RPLP0 PTDSS2 ZBTB5 SEMA4D TREML2 PEX12 RASSF2 QSER1 SUB1 QSOX1 RANBP9 PEPD PIGK PURA RTF1 RRP12 VTN PHPT1 PDK3 SLA2 SOX13 VOPP1 PDE7B SSBP2 PTP4A2 POLR2A PDE3B NDUFAB1 NTAN1 PLEKHG2 PIGC SPAG1 RAP1GDS1 PDE8A NDUFA7 NVL S100A11 SLC5A3 PSME3 SLC30A4 SMC1B RNF130 PCTP THEMIS2 PRKX
Column: BLOODA_ADV-2025-015894-mmc3.xlsx-Gene_Sets-Unnamed_118

Genes (670): SLC15A3 PRRT3 ST8SIA4 RAPGEF6 PLGRKT SPATA33 SPAG16 SCD SLC25A33 SLC25A23 SAP30L RUBCNL RPL27 RCAN1 RIPK4 SLC35D1 NUP62 ZKSCAN8 RNASEK PLPP5 RECK SCOC TMEM41B PATL1 QSOX1 SERPINE1 SPRED2 NKG7 RAD51D RYK SAMHD1 PRPF6 SLC39A10 SIRT7 SMS TESMIN RDH11 PRDM4 RPL12 PGBD2 PIEZO1 PIK3CG RUFY1 PRR11 RSRP1 SEC11C PLAC8 PMVK SLC7A7 PTPRK SMG9 PRR5L RSF1 PPP3CA PARD6A PSAT1 RCN1 PTPN22 SAT1 PRKCQ PLSCR1 TADA1 POLR3K PRELID2 PAAF1 RSBN1 MIS18BP1 NUP93 RELA PPM1D RAC1 PIDD1 THUMPD1 PSPH RASSF2 RNPS1 SOAT1 SIDT2 PYCR3 RFX3 RAB31 SPNS1 SRGAP1 RRAD SERPINB8 RPRD1B PA2G4 RAB4A VPS36 SLC6A8 STAT4 RPS21 PPAN TNFRSF9 VLDLR TAF12 SLC35E4 PHPT1 RAP2B POMP RAP1GAP2 RRP8 RBM7 PCBD1 PSMD8 SGK1 RPLP0 TMEM176A TRIB2 PRMT2 TPCN1 RASA3 TFPT RTL6 RTCB SSR3 RTTN PRR13 REXO4 PLXND1 PRPF4 PLAUR NCAPG SPECC1 PELI1 RPS6KC1 RILPL2 SUGCT TYW2 SLC41A1 RAB11FIP3 SCML1 PLEKHA3 WNT11 N4BP2 PSMD14 RAP2A SPATA6 RAB40C MS4A1 RWDD3 SNED1 TIPE1 SEMA3G PEX7 PBK RASGRP2 RAB11FIP5 SLC39A6 RNF14 PRNP RALB PPP1R15B NEDD4 PEA15 PLK1 NUB1 RNH1 SESN1 SMC3 TMEM14C RALGAPA1 ZFYVE1 PTPN20 RELB PSMD6 RGS18 SLC25A26 RAB19 SNRPB PURB PIP4P1 SFI1 RBM11 RAB8B NVL VAT1 TGDS PPP1R21 RAB14 PSEN1 PDP2 PGLS RAPH1 SERPINE2 TPP1 TG ZAP70 STAT1 PLXNC1 MRPL20 PEX13 RETREG1 VWA5A RNF139 RPL37 PDE6D SLC25A13 PECAM1 PLXNA1 SDR42E1 SLC11A2 WDR83OS SLCO3A1 SEMA4D PSMD11 RASGEF1B RUNDC1 USP34 SAMD9L PRF1 SIRPA PIKFYVE RGS10 ST8SIA6 RERE POU2AF1 UNC50 TNFRSF10A PTAFR PMM1 SLC41A2 SEC14L1 PRDX5 TMA7 SLC50A1 SELENOP PIGW SPOPL RIOK3 PCNA POLR3A SEMA3B PLAA RBM22 SLC16A10 RABL6 UBXN1 RBM25 TOP3A RNF167 SNRPD3 RNASEH2B SET PPA1 SLC23A2 RB1 SEC61G RALGAPA2 PTS RAI14 RBM47 PPP1R12C TMEM70 TSPYL1 RNF125 SDHAF3 TMEM63A PRIMPOL PPBP PUS7L RTN4RL1 PTCH2 PTTG1 RAB11FIP1 PDAP1 PPP1R13B SEC13 SOCS1 RNASEL RGS12 NDUFA8 PTPRC SEC62 NDUFV1 RRP1B PPP2R5D PTPN7 PGAM5 PTPN11 PXYLP1 PDSS1 RPS6 PDK1 NDUFAF1 PTPN18 PUS7 RMND5A PNPLA2 PPIL1 RARG MRPS16 PIK3CD SOS1 PRRC1 TMEM260 OXA1L RNPEPL1 PWP2 PTGER4 RPL11 RCC1 RBMS2 SORD PITPNM1 PPP3CB PLEKHO2 RC3H2 POC1A RCHY1 PSMB9 TRADD PDIA4 S1PR1 PRDX2 REXO1 RIC8A SAMD4B PRCP SCARB1 PLIN2 TAB2 SESN2 S1PR4 RCAN2 S100A6 NAT10 PUM3 POLR2I PPDPF SFXN3 PSMC3 REV1 PHF2 TVP23A SREBF1 ZNF844 RAB34 SLC5A5 RPL39 RAPGEF2 SEL1L3 SYTL1 PTGES2 SOX4 NUP62CL SKA3 PSMA6 SMIM7 PCMT1 PURA PLEKHG2 PPCDC PLEKHB2 PTPN6 PSMA2 PDCD1 PLTP RAP1B PRKCE NEFL POLB NR4A2 SFXN2 RBBP4 SLAMF7 POLH SSH2 PIP4K2B PEX3 TGFB1 RAD23A RBM12 PASK SNRPA1 POLR3GL PPIP5K1 RFTN1 RUNX3 RHOH PIF1 SNX9 PELO TTC33 P2RY10 POLD2 TNFSF8 PGAM1 TEP1 PLK4 PTCD3 SLC12A7 PMS1 SLC39A14 REEP6 RGS1 SMDT1 SLC4A10 TAT PRIM1 PMAIP1 UBL3 POLR2J ZNF784 NR4A3 OLA1 SPCS3 PRKACB RIT1 RBAK ZNF285 POLE3 PSMB8 NDUFA2 SCML2 ROCK1 PNP RNPEP PTER REXO2 SARDH RASA1 REEP3 RHOB RPS6KA2 TENM1 SRGN PNISR SCO1 NUP85 RALGPS2 P4HA1 RNF24 TNS2 RALA PTOV1 PFKP ROBO3 SGK3 ZBTB6 SLC36A1 RPS6KB2 PPP1R15A USP14 TESK1 SMYD2 SLC25A37 RAP1A TRIM39 RANBP1 PRKCD SNN PRC1 PACS1 S100A4 WASHC4 RNF157 TNFSF12 PGGT1B STX1A RCN2 RABGAP1L RAD54B RNF38 PFKFB3 SNPH PRKCZ SLC31A1 PFN2 USP40 ODR4 POLE SF1 RPL28 SNX29 SLAIN2 PHC3 TULP4 NFXL1 PPAT SENP5 ZNF394 RPS6KB1 RPS27A RNASE6 RAC2 PLPP1 SCCPDH SETD1A PARG RPS19BP1 SNTB1 SYNGR2 RIPOR1 TGFBR2 SLC37A2 NENF RC3H1 SLC16A5 SMURF1 PARP1 SLC26A11 RNF114 SETD6 RSL1D1 USP2 SORT1 PGD SCPEP1 PRKD3 S100A11 RPL30 PHF19 PWWP2A PSMG2 OXSR1 RABGAP1 NUF2 STK38L PDIK1L PGP NUSAP1 RCSD1 SCN1B SRI PRPF38A SPINK2 SERAC1 RIPOR2 PDIA6 PKM TBC1D4 PHF12 PCLAF TNFRSF4 RDM1 RECQL5 RNF144A PSMG1 PLCG1 R3HDM1 RAB2B RABL3 NOP10 UNC13D RGMB PIWIL2 PDP1 NUP50 POLA2 TFAP2E PDZD11 PLAGL1 OAZ2 PHC1 SERP1 PINK1 PTPN1 MFHAS1 THAP5 RBCK1 RACGAP1 POLR1D PPP1R10 PRMT3 STK25 OTUB1 PRP4K TRAF1 PLCXD2 PCK2 PPP1R14B RBM45 RAD23B POLE2 RPLP2 SETD4 SLC2A3 UNC5CL TM7SF2 TGIF1 TIAM2 RPS11 PUS1 SCNN1A TLR7 RFXANK VPS28 RB1CC1 PLPP2 RBL2 P3H4 PLEKHH1 PIK3C3 PRR5 TRAF3IP3 POLM SLC35F5 RPS6KA5 RETREG3 RAB5B PKIB THNSL2 RPL41 RAB5C POGLUT1 YIPF4 SLC6A6 SIAH1 PRADC1 ZNRF2 PUS3 ZCCHC14 TLR3 PRDX4 RAF1 RPS16 TAF15 PWP1 SLC25A10 PBX3 S100P RAB30 RPS29 RAD54L2 PHTF2 PSENEN SAE1 NFYB WDR33 SORBS1 NDUFV2 TDRKH RPL22 PHLDA1 RPL6 PLOD3 RNF103 PRIM2 PPM1K RUVBL1 RIN3 RBM27 RPS28 QTRT1 ZCCHC24 PPFIA3 PPIA UBE2F INTS6L VPS33B PSME1 SLC46A1 RAB32 POFUT1 PRKD2 RRAGC SETDB2 PHF5A PAICS TMEM123 SCN8A SHMT2 RIPK3 MYADM RBM39 SQOR RDH5 RNF169 PRKX
Column: BLOODA_ADV-2025-015894-mmc3.xlsx-Gene_Sets-Unnamed_119

Genes (671): NVL PIK3R1 RPS29 PAICS TRIM44 RBM7 REEP6 PKD2 RAD17 RPL29 PPIH PTGER2 RPL14 SPRTN SERF2 NXF1 PLK1 PRDM5 NASP PSAP RBMS3 RNPS1 SPACA6 PMPCB TWNK TGIF2 TMEM128 ZGPAT RBBP4 PGPEP1 RETREG1 RPL30 USP3 RAB3GAP2 PEA15 RBMS1 SQOR RFK RGCC PPP1R15B PRELID2 SARAF SEC11C NCAPD3 TCF7L1 SLC9A9 SUN2 SS18 TRMU RASA4 SMAD7 RNF38 PRAM1 SLC25A37 SLC38A1 POLE2 RUNX3 PABPC1 RAI14 PRKCQ PTK7 PPBP POP1 TIMP2 PGP RPL28 PLXNC1 TRAF7 PRKAR2B RNF103 PPIL4 RXYLT1 RNF215 VTN RAPGEF2 REXO1 SOAT2 RELL2 RRP7A PSME1 PSAT1 PTGIR PTPN22 TGDS STT3B ZFP69B SAMSN1 TNXB MT1E S100B SOCS3 RAB23 TRA2B PMM1 VLDLR NFE2L3 RNASEL PGM1 RAB31 STX16 RIPOR1 TRAPPC4 SSR2 PIM1 WWTR1 PMPCA SEC14L1 PRKAA1 PRR14L SERINC5 PPARGC1B SAMHD1 RPA1 PHC2 SNF8 PITPNM1 SLC4A5 S100A13 PQBP1 NME1 PXYLP1 TGFB1 PIGG USP24 RPL36 POLM ST7L RPAIN RELB PREPL POU2F1 NTMT1 RAP1A RASSF7 SLC52A2 RASSF3 PEX2 RASA1 RASGRP2 PTPRK SMG8 TNFSF4 PAFAH1B3 PSMB9 RAB39B SGK1 RGS1 PCBD1 TMEM176B PLCL2 SAAL1 SOX6 SLC27A1 SH3BP5L PKP4 TMEM121 TRAF1 MSRB1 SRBD1 RMI2 ZFPM1 RAB3A RB1CC1 PSRC1 RHOH SPINDOC TET1 PHTF1 SLBP REV1 WWOX RCOR1 RRP9 TFG SCAP PRDX1 SLC4A8 P2RY13 RFC1 TGFBI RNF166 PLAGL2 PDIA6 TGOLN2 OLA1 PREP PGK1 ZBTB7B RPS6KA3 RBM15 TCF7 PABPN1 ZC3H15 SLC71A2 SELP MYO1F OSBPL5 PLEKHA1 PPIL1 POLR2K RAB11FIP1 PWP1 PRMT3 POLA1 TFB1M PFAS PSMD1 SERPING1 REEP4 SMAP1 RSPRY1 PMAIP1 THAP6 PFDN5 PEX7 SIAH2 SF3A3 SESN3 PIP4K2B PPP2R5A RGS14 SMOX RAB9A RCN1 PHF8 SLC44A2 PSEN2 S100A6 STK38 PRELID1 RTN4RL1 POLR3C RNF146 RBM15B RAB5B PDCD6 SHMT2 RBM14 RFFL TRANK1 POM121 PHGDH MRPL27 NDUFS5 SF3A1 RYK PUF60 SEC24C RNPEP STARD5 PSMG4 SLC39A7 SERPINE2 RCAN3 ZNF287 UBE2J1 RPGR ROGDI RAPGEF6 PRC1 PIF1 NOCT TRAM1 PXK PIK3CB RDH11 SRP19 SETDB1 SFXN3 SLC20A2 RPS9 RBM33 TRO PVRIG PSME4 RAD50 VSIG1 RGS12 PARN SLC39A4 RGS18 ULK1 RAD54L PIGF PNPLA7 RPS3 WDR64 NCAPG2 SAMD4B RASA3 SRSF5 PDHA1 NR4A1 SLC39A8 POLRMT PPP2R1A PTPRJ RPS27 RALBP1 SYNJ2 PMM2 RAB33A RNF14 TNFRSF10D PCTP RNF185 RRP1B RFTN2 NIF3L1 STRADA PLXND1 RAB11A PEAK1 PLSCR3 PNN SMAGP SPINT2 RGS10 SMARCC2 PRKACB PINLYP STAT2 RNF141 SSBP4 POLE3 SNX17 TLN1 RAD23A PRRC2B SEMA5A NQO1 RPL10 PEX11A TMED3 NT5E SLC29A3 PPP1R26 STIL NUP93 TMEM70 RHOT2 RCHY1 PHPT1 PSMA5 WDPCP PIGV PRPF38A TRAIP SERPINI1 USP11 PTPRM RPL11 PMVK RAP2B RAC2 PPIF PARVB PIWIL2 SHMT1 SNX10 PTPMT1 RGS3 PSMC4 RASAL1 SREK1 PCLAF ZFP30 RSU1 TBC1D17 TLR3 RTN1 SNAP47 RRAGC RBM27 RBM48 RPL19 POLR3GL SPC24 POLD4 SOWAHC SOX30 SERP1 PCID2 PRDM1 RASSF2 USF3 PRKCA SERPINB6 RNF181 RDH10 PPOX TRAPPC12 STX11 PTOV1 ZBTB25 SC5D PCOLCE PHF7 PSMD14 SNCA PLXDC2 PGAM5 REST POLD3 RGS2 SGPL1 NUTF2 NEIL3 PPA2 RPS14 WBP1L ZSCAN12 SNX18 PCK2 SMPDL3A RBM23 TCEA2 PXN RAB18 REXO5 RPS19BP1 RCBTB1 TERF1 SLC24A4 PTGS1 SMIM5 SLC7A8 NHSL2 PRKCH TNNT3 SERPINB9 TGFB3 SEC23A PPP1R10 PICALM ZMIZ2 RAB3D RNF13 PGLS SMAD2 SLFN12 PIGX RHOA RPLP1 SLC12A6 PIM2 SPAG9 RAP1GAP2 PMS1 PTTG1IP RFTN1 TRAPPC6A REL YIPF2 TRPC1 RPS7 PSMA1 SLC16A1 SMAP2 RAB12 RMDN2 PRADC1 SAT1 PSMC3 TUBGCP2 PUS3 POLR2C PPIA SLC2A11 PSTK RNF145 RNF149 TEF SNIP1 PLBD1 SEMA4A SLC39A6 TSPAN32 SFMBT2 TTC7A WDR33 PFKP RABAC1 MKI67 SLC5A6 RAB32 PEX3 PPP1R35 REPIN1 SDF2 RBM43 SCRN1 PLSCR1 NUSAP1 SPATS2 SNAI3 RORC RPAP3 PCYT2 RTN4 YOD1 SERPINB2 MCUB RFX1 PLGRKT PPDPF SERINC1 SGSH RRS1 RBBP7 SLC38A2 TMEM150A POLD2 ZNF414 PIAS1 PPP1R14B ORC6 PTPN9 PCYT1A PHF23 TMEM242 TMBIM1 SOCS1 RAD21 RPP21 SOX12 NDUFA3 RNMT PLPP5 PHF5A RANBP2 SEC24D SBNO1 PRKAB2 RICTOR RPS8 PNO1 PLP2 PMS2 SERTAD2 SYDE2 VWA7 NDUFB3 SLC2A1 RAD51AP1 ORC2 SLC3A2 PTGDR RRP12 SPICE1 SCAF1 RUNDC3B SIGIRR ST8SIA4 PLCG1 RCOR3 RHOC POLD1 SH3BGRL3 PTRH2 PTPN6 RNF10 RPS15A QRSL1 RREB1 RANBP9 PRNP SIT1 SMIM7 PGAM1 S100PBP SGTB SEZ6 QDPR SALL2 PRSS53 RERE RASGEF1A SLC15A4 PRPF38B REV3L RFNG RABIF PGD TXN SH3BP5 TNIP1 SPON1 POC1A NETO2 TAGLN SFXN1 SDHC QSER1 RPL3 SH2D2A PDCD1LG2 UTP11 POLI QPCT RFXANK PTPN1 TBC1D10A SDC4 RASL11B SLC25A12 PUM3 PPP1CB PPM1B SNX12 PRR13 SDF2L1 PSMB2 SRP9 RRAS ROCK2 SP110 NELFCD RBM45 PSMA3 SFXN4 PRKCD RABL3 PATZ1 RPL22 RAB8A PYCR2 RAB11B PEBP1 RRAS2 SLC25A17 PRKCB TBP PTPRE PRKX RECK SFT2D2 TMX2 POGK SAV1 PRPF8 SPPL2B SENP3 PHLDA1 RNF213 RAN SLC25A23 RASAL3 RCAN1 PRELID3B PNISR SMPD1 WHAMM RNF167 RPL18 TRIT1 SERPINH1 POLR2B UBTD1 PYGL PHYKPL ZDHHC14 POLR2A RBM47 PARP12 PSMG2 PBX4 SLC43A1 TRIB2 RHEBL1 TC2N
Column: BLOODA_ADV-2025-015894-mmc3.xlsx-Gene_Sets-Unnamed_120

Genes (666): SKAP2 SPRYD4 RBSN SMTNL1 TRAPPC2 PSMD12 RNF144A RBM38 PIN4 RPP14 SMC4 SLC39A6 PSMB9 SAR1B UBE2Q1 ST6GALNAC1 RPL17 WNK1 SC5D PTPMT1 TSPAN18 PTGER4 QRSL1 PDE4DIP SLC5A3 STX5 PRDX5 PKP2 SF3B3 SEC61A1 SMCO4 TNKS NUDT2 PUM3 PSMB3 SERTAD2 RLIM SORBS1 RAB37 PLD4 ZFR2 TPI1 PON2 RAB40C SIRPG PBK PLEC RNF19A RAB19 PRKCE SEMA4C SCPEP1 RPS6KA5 RER1 RUNDC1 SESN2 PDCD4 PIKFYVE SAMD9L RPL36 SSR2 SHMT2 S1PR4 RPS8 PARK7 RAI1 PDIA5 NPC1 PIP5K1C ROCK1 SPON2 SCLY SEC11A RAD9A TEX30 PHF10 ST3GAL2 SGMS1 SPATA7 PHKB NEK2 RPL13 PAPSS1 RERE NCAPH PPP1R37 S100A10 TBK1 UPP1 NDUFB7 POLR3E RAB3D NCF1 RFX5 POLR2K SBDS RAB11A RAB3IP RFC3 SCAPER TCAF1 SOWAHC SRGN PTK2B PIM2 TMBIM4 TTC21B SLC6A8 SEC24D RCN1 TIMM44 POLR3GL NUDT4 SLC26A6 SLC5A2 RCBTB1 S100A8 RDX TUG1 POLR1D RYK SELENOH NFYC PPRC1 PRDX3 PLBD1 UBE2L6 SORD RREB1 SH2D2A RAP1GDS1 PRKCB PLIN2 RASSF3 POR THNSL1 SH3PXD2A PNO1 SLC2A3 RAB5B RRM2B PHLDA1 PIK3CG SCML1 SPRY2 PRDX1 PAK1IP1 TSNAXIP1 SPIRE2 RUSC1 PTDSS1 TMEM141 NHP2 PRR13 PTAFR SUPT20H POLR3K THBD PRDX4 PRR3 SLX4 ZGRF1 SCRN1 RNPEPL1 SPINT2 WRAP53 RPL39 NUTF2 RBL2 WHAMM RMDN3 TMEM140 SAMD1 YIF1B RYR3 SNAPC5 MT2A SWAP70 SNTG2 PXK RGS12 SLCO3A1 POLR3D PDAP1 PCLAF TRMT6 PIGU PPP2R2A SKP2 PGM3 TNFRSF1A RPS13 SH3BP5 PBXIP1 RAB1B RNF19B RPLP0 TNFRSF8 QPRT PGAM1 SORT1 REV3L SPACA9 SNRNP27 PPP2R5C POLDIP2 PDLIM1 SORBS3 SERPINB1 SERPINE1 PSMD6 RFWD3 SARAF PYCR2 PFAS SLC25A37 PLP2 REXO4 PLAC8 RPL37A PPP4C PPP3CA PLD3 RAB27A PHLDA3 SPG21 RMDN1 SLC26A2 RPL32 RRAD POLE2 PARP8 SHCBP1 PRICKLE3 PSTPIP1 ZNF467 TSPAN32 PGGT1B TMX4 PCYOX1L TTL RNF220 SERPINB8 PRKX SGO1 RUFY1 RAB32 ZNF324B REX1BD YRDC PSME4 TREML2 PUS1 PERP RALGAPA2 ZFYVE16 SAMHD1 SIL1 POLR3C PRKCQ TREX2 PQBP1 PTPN12 SEPSECS PPM1F RSRP1 RNF130 N4BP1 ST8SIA4 TOMM40L RBBP9 SMG8 S100A13 SLC39A4 RNF145 RAD17 RLF PRKAB2 PGM1 SPDYE18 PAFAH1B2 PMVK RNF125 RBBP5 ZHX3 TMCC1 SLC35A2 RBAK SELL SH3BP2 QTRT2 VCPIP1 RBM39 PPP2CB PHF11 XAF1 RABGAP1L PFDN4 PTGES2 PLK4 SLC2A13 STAT1 RAB23 PLPBP PLXNA3 RGS19 PNPO PPT1 ZC3H15 SALL2 R3HDM1 PUS3 OAZ2 TTC9 SPSB1 SF3A1 SLC41A2 PIGX STT3B SFXN3 SF3A2 SAMSN1 POLR3F RPS3A TBX21 RIPOR1 RIPOR2 PKIB UBE2C PATL2 TJP2 PPP1R21 PIK3R6 SLC30A1 PRPF18 PCNA SEC24A RPS15A ST8SIA1 TLR7 POLR1B SRM POLR2E RFTN2 RAB5C RWDD2A PLEKHG2 TOR3A RBM27 RAD51C RGS3 RENBP SNAI1 PRDM2 SGSM3 WAC RIOK1 RCBTB2 SPINT1 TIMELESS RGL2 WBP4 RAB11FIP4 REEP3 PKM RGCC PLEKHO2 TXNIP SEMA4F SLC29A2 PAGR1 SMNDC1 PIAS3 ZFP36 THAP12 NFIL3 RMND5A SNTB2 PSMB5 PYGL SOCS2 PIGB SFPQ PPP4R2 RBM33 PLEKHA1 NDC80 RPL3 RPL12 MRPL27 ZNF554 PFKL R3HDM4 PLD2 RPGRIP1 STYX RSPH9 POLD2 NUCB1 POGZ POMP PLCG1 RSAD2 PFKP RGS10 REST TIGD5 POLQ RTCA RGS1 SUCO PPIF RPL11 SORL1 RAB34 SLC1A2 MYO1F RPL28 PRPF31 TNPO3 PAM16 PLCXD1 SGK1 PSMA4 STAG3 PLEK ZNF197 USP4 RASGRP2 SLC2A1 SF3B5 POC5 TRAK1 RCE1 PPP6C RABL3 RNF157 MKI67 RRAS2 SNX27 RTN3 TOB1 POLE4 NKG7 R3HDM2 PPOX SNN RASSF4 SUOX TUBA1C ZNF133 ZNF335 RPL35A SRF ORMDL2 PGM2L1 RAB4B RANGRF RCN2 RAP2A SLC3A1 SLC27A1 SOAT2 SMAD7 PPCDC PGRMC1 YPEL5 NSD2 SH2B3 PTP4A2 RUVBL1 PPA1 SCG5 RBCK1 SACS PKP4 PIK3CB RC3H1 ZSCAN26 SPTLC2 RAB7A PTCH1 POGK PRKCSH USP28 SPAG5 PAK1 OLA1 PWP1 SUPT3H STAT4 SNX6 PRADC1 SESN1 PSEN2 TRIB1 RPS6KB2 TOR1B PTGR2 TRAT1 PRPS1 WASF1 PHLPP1 SELENOS RCSD1 RORC POLR3A SLAMF1 RCAN1 PADI2 SFMBT1 RHBDF2 PYCR3 PROCR SLC7A1 SLC25A3 RBM22 RRP12 RALA RHOQ TFR2 RGMB RIC8A PKNOX1 RPF1 TIGIT RNF123 PARP11 RPL30 RBM26 USP22 PLSCR1 RAB8A POP1 TCF7 PSMD14 RPL35 WIPI1 POU2AF1 PTAR1 PEA15 SLC31A2 RGS13 RNASE2 PODXL PSMC6 MFSD12 SLC2A6 PRKCD PPIL3 SIK1 SLC15A4 NUSAP1 SMURF2 SFMBT2 RNASEH1 SBNO1 POLR2I RNF139 RFLNB SGMS2 PRKD2 PSMC5 TANC1 SDK2 RBM7 RSPRY1 RACK1 SFXN2 RABEP2 RPS29 RNF7 S100PBP PIH1D1 POLR3H TENM1 RB1CC1 RPIA RBM44 SNX19 RBMS1 SNAPC1 TRIM25 PAQR4 PRKDC SSH2 PPIB RNASE6 PTBP1 USP9X RPS5 POLR2D SCAI TCN2 PTPA NSMCE1 R3HCC1L SMAD3 ST14 STK26 SGPL1 NFE2 TLR6 PTPRE SLC20A1 RNF187 POLE PDSS1 VNN1 PRC1 PRR5L SGK3 ST3GAL1 RNH1 SYNJ1 TRIM7 TMEM131 RBM12 TIMP2 USP47 PPP5C RNF181 SGSH PSMA5 TULP2 PREX1 PRMT6 SMAP2 RECQL4 PEX13 RPS21 SFI1 PSMA1 PTGS2 RAD54L RPS7 SNAPIN PUS10 SQSTM1 ZKSCAN5 RHOG RSBN1 PSMD5 PRDX2 PNP NFXL1 RBBP4 PTPRO RPGR PMM2 RCC1 RDH10 RUNX1 SLC35B1 PSPC1 STX7 QPCT SETBP1 RAB1A ORC6 ZNF557 PIP4P2 RABGAP1 SLC22A15 RASSF7 SEMA3A
Column: BLOODA_ADV-2025-015894-mmc3.xlsx-Gene_Sets-Unnamed_121

Genes (668): NLRC3 POLR3G WDR13 SLC38A1 RLF PITPNA TRIP13 SELENOI SETD1B RPL31 PHACTR2 RBM48 SIN3A STAT4 VNN1 PLSCR1 SCCPDH NIT2 SIPA1L2 PPM1F PPP3CA MOCS2 SIK1 SAMSN1 RCL1 RRM2B PLK1 PINLYP PSMA5 SOCS3 TIPARP SAYSD1 PTCH1 RAB34 PLCB3 SAMHD1 RPL32 RYK ZFP37 SDHAF1 RAB22A PLP2 PRKCE PPP2R5E SLC26A11 ROGDI RNASEL RAB38 ZSCAN29 PI4K2B RGS1 SREBF1 ST6GALNAC4 POLD2 PSMA4 PHLDA1 SGO2 SMARCD2 PHF13 RPL19 RERE PMAIP1 XRCC4 SEC31B SLC5A6 RASGEF1A PFKP PRMT3 PTRH2 RYR1 ZNF280B SLC39A11 PHLPP2 RPS6 SMIM3 POP7 NELFCD PTTG1 PPIB SDHB PHKG2 RBM14 STK40 RASAL3 SBF2 SAAL1 MTM1 RASL11B PRIM2 SIRT4 REL SCFD2 TMUB1 PRIM1 PPIL1 TNFRSF4 PRMT7 RAB5A RHOT2 PSMB6 SLC38A2 PSPH STAM SLC39A1 RPL23A PLEKHA2 PSMB8 SESN3 RAB19 RAB37 RCC1L PDIA5 REM2 SH2B3 RELL1 SMARCA2 NPRL3 SLC4A4 STAG2 PPCDC YIF1B RNPS1 PPIA RNF145 SNTB1 SLC39A13 SPINT2 SNX20 PPP3CC POLA1 R3HCC1 RAB7A RGL2 RSRP1 VPS41 SMYD3 RBMXL1 RNF7 SIGMAR1 SDHD UNC119 TMEM176B TIMM13 SLA SETD1A NDRG1 RBM23 ZBTB49 POLR3D REC8 RNH1 RCN2 TIPIN TNFRSF10B NVL PSD3 TRAPPC2B POP1 RASSF2 SLC7A7 RMND5A SIK2 POGLUT1 SMIM13 ZNF341 PTPN4 PCIF1 PRKD3 RSPH4A RALA PNO1 RIPK2 RASA3 PARN SDF2L1 PARK7 SERTAD3 NUDT5 PSMC2 MYO1F S100A11 STK16 ORC6 TFAP2E UBOX5 SH2D1A SRPK2 RHOB RTN4 CATSPERH PLEC REPS1 PRKCZ RNF2 PHF19 RAD51C PHF5A PGAM1 PRKAG1 PRDM1 ST3GAL5 TLR3 RASSF4 TOR4A NUDT1 TRNAU1AP RMC1 REV3L POLR2I SFXN5 RHOF RNF115 UBE2T RETSAT RPS16 RAB20 RRAGD RAB11B TLK1 TMEM150A RPUSD3 SLC7A8 PLA2G12A WDR33 SLC48A1 TXNRD2 RNGTT PTPN13 SRC PAM RRS1 VCAN PRPS2 SNRPN RIC8B SMAGP PNP PSMB2 PGD POLE3 POP5 PPP4C PCMT1 RSF1 TSPAN31 TNRC6B SLC38A5 RALGDS STARD3 RAVER1 SNX3 ZMYM2 PFKL RAB31 QTRT1 MRPL43 RRAGB SHC1 SUCO RIPOR2 SFXN4 RNF31 SCML1 SIDT1 RBM7 RNF144A RSAD1 PRPSAP1 SNX1 PPP1R7 SELENON RAB33B SIAH2 PTGER2 SEMA4B PLA2G4C S1PR5 POLH POLDIP2 TOE1 RABGGTA ST3GAL2 POLR3B RGS2 PIK3R1 SATB1 PTDSS1 PSAT1 SLC39A14 SGK1 POLR2G SPINT1 PHB2 RNF24 ZNF35 PDAP1 PSMG2 PTPN6 RALGAPB POLR2C TAF5L TMEM38B PSMD7 THEMIS SCAF8 PLBD1 PTPRA SGTA STAT5A PACRGL PUS7L PXYLP1 SRSF11 SORL1 RIPK3 RDH5 PRKD2 TSPYL2 PPWD1 RANBP1 QRICH1 POFUT1 PUS10 RPL10 VKORC1 NCBP1 UBN1 SPOUT1 SLC16A3 PELP1 SHISAL2A POLR1D RPGRIP1 RUVBL1 PSMD6 RPL36 WDR47 RPL9 RELB SMOX PPP1CA RIN3 PLEK PRKCB PML ZFP69B RIF1 PTPN22 SLMAP SLC35B2 TBC1D22A PLD3 RASA1 REXO5 PANK2 PDIA3 TCEA1 PHYH STOML1 SRGAP3 SELL WDR70 PRDX6 PTBP3 SSBP2 RAI1 PRPF6 RFTN1 RGP1 S100A10 PRDX3 STX7 SLC35F5 PXMP2 REXO4 RSBN1 SLC67A1 PPFIBP1 PYCR2 ST14 PIH1D1 PKM RNF146 PRUNE2 ST3GAL1 PRMT1 RASGEF1B RNF5 RFX7 PTGS1 SEC62 ZNF75D PTP4A2 RASGRP2 RUFY3 TNFSF13B PPM1K PPP1R16A SPAG7 RAB2A TRIM11 SNX29 SKI RBM4 PPP1CC RPL6 RNF125 ST13 RBM28 PMS1 PTP4A1 OARD1 SUN2 RFX5 SLAMF7 RAB27A RNF181 PSME2 POLR3K SLC27A2 SCAP SGTB TANC2 RCHY1 NPDC1 PFAS SMS RNF215 RRM2 RPL34 RBM43 SPSB1 SCAMP3 RAD51B RPL22 RWDD3 PSMD8 TXNDC5 RAB3IP PRKCD PSMB4 PMM1 RAB28 POU6F1 PCNX3 NDUFA8 SLC25A1 PARPBP PDLIM5 RBM33 TTC19 PURA PPP1R15B UBE4B RILPL2 S1PR2 SPRY1 RASGRP1 PPP2R2A SLFN12L RHOA PSMB1 ZBED2 SLFN5 SDC4 PKD1 RYR3 ZNF596 TPGS1 SLC41A2 ZNF337 PRC1 RSPH3 RNF13 PLEKHA3 PON2 THEM4 TRIM47 STK24 PSTPIP1 RBBP8 PKN3 PSENEN PRRG4 REEP5 NPM3 RPS5 TRAF3 PRDX4 RSRC2 PDHA1 PTPN11 RIOX1 PKIG SLC5A2 RPS4X SPPL2B YPEL5 RPS18 TCF4 SMC2 TSPYL1 RHOG RBSN PSMB9 TAF10 TGS1 TNNC2 RPL18A RNF139 PRSS23 TAF12 SSH2 RGS10 UBE2I RCC1 RABGAP1L SLC7A1 POLK PARP12 TMBIM4 SRCAP RAB4A SH3BP1 PLAC8 SEL1L3 RPSA STIL RORC PSMB10 CDC50B PSMG1 SLC39A4 PPIF RRBP1 RMND1 NUP62 RAB14 ST6GALNAC1 SPINDOC ZFP36L1 RNMT RNF166 SYDE2 SERPINB1 SUN1 PSMD3 RNF26 STAT6 RALB RNF34 RBBP5 SNRNP35 SEC31A POU2AF1 TNFRSF9 RNF38 TRIM37 PSTK ZRSR2 SEPSECS PHF1 RPL7 RHBDD2 PIGF PSME3 PRDX1 SCAF11 SPRY3 PLK4 RPL37 SHCBP1 PIGX RANBP2 PITHD1 POLG2 SFT2D2 TRIM39 PPM1L PTOV1 SHMT2 RAB11A SOD2 PLXDC2 UTP11 SOX4 SLC23A1 RPL39L RMDN3 RPA1 PSMD14 SIRPA PAFAH1B2 POLD1 RCN1 PHPT1 PGK1 SRA1 RGS3 PSPC1 SIPA1L1 SLC25A3 PRELID1 PTPRJ SECISBP2L TRAK2 PPIL2 NIF3L1 STAT1 TRIM13 RORA TRMT44 YWHAQ RPL27A TSC1 PTS NBEAL2 SERPINI1 SLC30A4 UPB1 TYK2 SF1 PTPN1 PAFAH1B3 PLEKHA8 S1PR1 PSMA1 TET2 SLFN12 ZNF518B TM7SF2 SMPDL3A NDUFV2 TEP1 RALGAPA1 PIBF1 SIGIRR NCAPH RHOH RETREG1 THAP12 PTPN12 TWSG1 RAB26 STK38 PERP SLCO3A1 PRPS1 SLC20A1 SNRPF ROCK2 POP4 RRP9 PDXK RPS2 TCAP SH3PXD2A SCLT1 THEMIS2 ZNF16 TNFSF14 PSEN1 SP1 SELENOS RICTOR OGT SIAE WDTC1
Column: BLOODA_ADV-2025-015894-mmc3.xlsx-Gene_Sets-Unnamed_122

Paper: PMC12305223 (part 19 of 27)
